Paper: PMC9616121 (part 1 of 2)
Source: Rummagene, which extracts columns of genes from supplementary tables. Genes are given as human symbols even where the study used another organism, and not in the table's order.

Column: Table2.xlsx-Supplementary_Table_5-Unnamed_1; Table2.xlsx-Supplementary_Table_5-Unnamed_7
Caption: Click here for additional data file
Genes (336): RPS11, RPS29, CCDC80, BDP1, TAGLN2, SULT1A1, TSPYL2, QPRT, NDUFV1, SVIL, SLC4A4, METTL8, FABP5, SGPL1, CALD1, DEPP1, CD55, PLIN2, LONP2, MT-ND2, PCYT2, KRT8, GPX3, LAMA2, CR2, GAB1, HOXC6, ADCY5, CXCL3, PCNT, PNPLA2, GAS6, SERPINH1, PCF11, STK38, RPS12, RPAP3, GADD45G, RIMKLB, MSLN, SLC26A2, S100A10, RPL21, PHLDB1, FCGR2A, LUC7L3, RPL10, RERE, SETD3, GLCE, HNRNPDL, HSPB1, CACYBP, SRSF7, PRPF38B, UACA, ANGPTL4, KIAA1217, GALNT15, EXTL1, RPL36AL, S100A13, PPP5C, TMEM120A, EPAS1, RPL5, PLK2, RPL22, PARD3, GPCPD1, ADTRP, ADD1, RAMP2, GPI, INSIG1, ZNF800, MT-ND5, JADE2, RPL37A, SRGN, RPS17, CBLB, SERF2, PUM3, LPIN1, RPS18, TFPI2, ANGPTL8, RPS21, CIDEA, FRMD6, RPL23A, EFEMP1, TRIO, OGT, ABL1, NPAS2, CKB, CDKN2C, ABHD1, CCN3, RNF149, HNRNPH1, CRISPLD2, GADD45A, EBF3, RNASE4, SCD, H2AC20, ELN, PPARG, ZNF462, MT-CO3, ACSL1, VCAN, PHLDB2, CLK1, LMO7, H3-3B, EGR1, BAG3, A2M, CFH, JAG2, SRRM1, C4A, AXL, MEIS1, RPS13, EEF1B2, ANKRD11, IDI1, SBDS, CFB, TIMP2, FGFR1, EGFL7, DLG5, LIMCH1, MAMDC2, TPT1, ARHGAP18, SMC1A, H2AC6, RPLP1, CLEC3B, CGN, MT-CO1, MT-CYB, USP53, ZFHX4, CTTNBP2, IGBP1, TPM1, PRUNE2, ARGLU1, MT-CO2, COL14A1, CCL14, PLPP3, TBX3, RPL7, RPL30, RPL23, RPS3A, SSBP4, CCDC186, FGF2, SMC5, HOXD4, C1R, MFNG, PDE3B, SLC1A5, NNAT, CCN2, TUBA1A, KLB, NES, HIF3A, RPL35A, C1QA, LVRN, DDR1, LRRN4CL, RPS16, TAOK3, ZNF106, DIP2A, PTPN12, CST3, IGFBP3, RPS25, DDX5, MT-ND3, TBC1D4, PLEKHA5, FOSB, FKBP5, CREBZF, ACSS3, SLC7A8, ABCA6, POSTN, COL5A3, CLDN15, GSN, VNN1, RPL6, TENM1, MIA3, MAP1B, RPS8, PDGFRA, CD5L, ACSL3, BCL3, GNG2, BOD1L1, CRIP1, CHD1L, NRP1, PFKFB3, IGFBP5, RPL39, C1QC, MED13L, SPTBN1, ATOSA, RBM25, ABTB1, RPS27, FASN, ZEB1, UVRAG, ARAP2, C1QB, BRCA2, SLC25A4, HERPUD2, PPFIBP1, SLC43A1, ARAF, ADIRF, PDGFRL, TSEN2, ECM1, CLDN5, TNS1, MT-ND4L, ACLY, RPS23, CXCL12, NCOR2, H1-2, C8G, TTF1, GLYAT, MT-ATP6, S100A4, BMP4, H1-4, SESTD1, COL8A1, NUPR1, DBI, JAG1, CACHD1, RSRP1, GPM6A, ACSS2, HOXA6, RPL27A, PLCE1, KIAA0408, CRYBG3, DDIT4, ATL2, LPL, CFAP298, FOS, C3, MT-ND4, GFPT2, GPAT3, CTSS, CFI, SERPING1, RPL37, MT-ATP8, RPS20, ACAA2, IER2, CTSB, SGO2, ADAMTSL3, RACK1, MAT2A, HOXA9, ADAM33, C1S, EZR, ATP1A1, AOX1, ACSM1, ENPP1, BANP, ANKRD12, HEATR3, B2M, MGP, RPS6, RPS24, MT-ND1, CXCL16, DAZAP1, BRD4, RPL10A, TRIP10, RPL26, COL1A2, FN1, IQSEC1, KRT19, RGS3, HSPA1A, C2, MAP1A, NOVA1, KLF4, ANKRD26, SKAP2, RCN1, SEC61B, HSPH1, PRG4

Column: Table2.xlsx-Supplementary_Table_6-Supplementary_Table_6_Top_genes_expressed_in_different_subpopulations_of_adipose_stem_and_progenitor_cells_ASPC; Table2.xlsx-Supplementary_Table_6-Unnamed_7
Caption: Click here for additional data file
Genes (941): MCCC1, CLUH, CHST1, DPT, TLE4, GSN, ACTG1, CYSTM1, GPAM, MARK1, CTDSP2, TRIO, RPLP2, PSAP, YTHDF3, ANKRD12, SCRN2, SERPINH1, LRRN4CL, RRAGB, XPNPEP2, CHRDL1, ADIRF, DDHD2, PCSK5, ECH1, CABIN1, ZBTB16, MYCBP2, RPL26, LAPTM4A, RPL5, GLUL, PMP22, FGD6, GSK3B, KIAA0408, ABHD1, TOB2, DYNC1H1, TOMM5, SPARC, ACSS3, RPS26, CADPS2, ACADS, XDH, RPL23A, SPRY1, ITIH5, TP53I13, RPL18, CD81, COX6A1, AGTR1, CDH13, P4HB, OXNAD1, RPS7, ELOVL6, PRKAR2B, TIMP4, DNAH12, COL1A2, DDR2, DMRT2, RPL28, GOSR1, TMBIM6, FTH1, ETFRF1, NEDD9, NDUFB11, IQSEC1, SMARCA2, MAEA, RPS3A, UBA52, RPL11, EXTL1, C1R, RRBP1, ATP5MC3, KCTD6, RNF4, TXNDC5, TRARG1, CYP4V2, NFIB, RPS11, ECM2, SFRP2, GPAT3, GALNT15, SRSF1, NOVA1, GKAP1, FBN1, EEF1D, CRACD, APP, LAMP1, BCL6, CBLB, CACYBP, B2M, SLC16A13, DAD1, ACSS2, C3, CHKA, ATP5IF1, GYG2, ARHGAP42, PGAM1, SGPL1, VNN1, IDH1, FGL2, NSMF, PHLDA1, SIRT7, CLK4, MRC2, SORL1, MIF, MMUT, RPL9, SERPINF1, RPS25, TMCC1, PRR5L, DBI, BEND7, RPL13A, BTG1, MDM2, PEG3, CARD11, SREBF1, RPL27A, CRK, ATL2, ABCA6, STRBP, SMPD3, CDK16, DDX39B, CALM1, MT-ND3, ADCY6, CYB5A, MIA3, PLAT, RALGPS2, MEDAG, EPM2AIP1, RPS9, FUOM, BCL2L13, DDX17, RPL19, RPS29, SLC40A1, EEF1A1, COL14A1, ATXN2, CPXM1, AOC3, KLF4, FZD4, ACTN4, MID1IP1, HSPA1A, SLC1A3, GAB1, USP33, ARGLU1, FASN, RSPO3, FBXO21, PTGES3, LENG8, FGFR1, GDA, BRCA2, MYL6, FAU, ASGR1, RPL38, TAGLN2, DCN, SLC25A4, GAS6, SLC16A1, RARRES2, GNAI3, HOXC6, RPL10A, PFN1, RPS28, MT-ND1, RPLP0, GPCPD1, ATP5F1D, H3-3A, BIRC2, CEP57L1, GOLGB1, CALCOCO1, RPS4X, BSG, ENOX1, ADM, CAV1, CPED1, PUM3, MT-ND6, MT-ATP6, GNG11, CITED2, COL3A1, FBLN5, NID1, COX5B, GEM, TRPS1, NDUFAB1, UTRN, FKBP14, DYNLL1, CNTN3, ACADSB, SERPING1, CDC42BPA, NNAT, RPL37, SMS, AOX1, CC2D2A, DLG5, VEGFA, HACD2, FHL1, DMXL2, AGPAT2, IGFBP6, EMC3, RPS12, ANGPTL8, TP53INP1, PLIN2, MTHFD1, PSMB1, GADD45G, ABCD2, ACOT9, IFRD1, PALMD, PPM1B, RGN, CLEC3B, HOXA6, THY1, RAC1, COX7A2, ANKEF1, ACER3, BPTF, ADAMTS5, RPL7, RASD1, RPS5, COX5A, XG, FERMT1, ACSL1, FAH, LAMA2, LMAN2, IGBP1, CD248, PTGER3, MT-ND4, NEK4, ORMDL3, LYST, SFXN1, IFI27, CLU, C8G, SLC12A7, TALDO1, BOD1L1, RUNX1T1, PTGDS, CSF1R, IER3, FAM241A, DNAJB4, CCN2, SP140L, VAV3, SF3B1, LTBP1, TNS1, ZCWPW1, PTGS2, GCDH, RCSD1, RPS15, TIMP2, MFAP5, LGALS1, PIK3R1, SLC2A3, ADD3, MAP4K3, PABPN1, ZNF688, CEACAM1, RPL35A, RPL22, ADK, HSPE1, SSR3, APC, KXD1, TFPI2, PFKFB4, ATP5MK, RPL3, ABL1, EEPD1, ACO2, MFAP2, TMOD1, EEF1G, PAOX, COX4I1, LRPAP1, SLC29A1, ATP5F1B, ISCU, C7, MAT2A, MRPL23, LGALS4, PPP1R1B, CKB, DUSP6, CCNT2, AHNAK, FILIP1L, MYOF, RPS23, SCD, NUDT12, RBM3, RABAC1, NFYB, PNN, ARID4B, MAP1LC3A, MT-CO3, LSP1, RPL4, TNFAIP6, FOSB, LGALS3, TENM4, INSIG1, UQCR11, RGCC, COX14, LDHB, VDAC2, SAMD12, UBB, ENGASE, RPS17, NME2, RPL39, FSTL1, FABP4, CPEB4, CDON, POLR3A, CEPT1, PIM3, CBR3, ENO1, RNPC3, LTBP4, APLP2, PDGFA, CFH, NR2C1, MFGE8, COX19, PCOLCE, CASD1, ADAMTSL4, EHBP1, BLCAP, MGST1, ACADVL, RPS3, KMT2A, JUN, NDUFB10, CLIP1, TUBA1B, TNXB, PALM, JUND, SLC25A34, PLD1, COL1A1, CD36, HDGFL2, PLIN4, RPL29, RPS15A, RSRP1, NPDC1, HACL1, BCAP31, SETD3, ATOSA, KANK1, RSPRY1, B3GNT6, VDAC1, PPP2R5A, DACT2, NUPR1, COL5A3, RPS27, AFF1, GAS7, NTNG2, PPP2R3A, PLCE1, NDUFB9, ATP5PD, SNX24, MDFIC, CTSB, PRELP, PWWP2A, ST3GAL6, LRRC41, HSDL2, RERE, ATP8B4, MT-ND5, PPM1L, MED13L, TBL1XR1, RPL23, HSP90AB1, ACSM1, TUBA1A, MGST3, DDT, ZNF638, PTP4A2, ADD1, ANXA2, PDE3B, NUCB1, TMEM256, ACSL3, CDKN1C, PNISR, HSP90AA1, DNAJA1, EGR1, COQ8A, PRPF18, PCK2, CAT, C4A, EEF1B2, ATP5MF, STAU1, CAMK2G, ALS2CL, LAMB1, LTBP3, S100A11, S100A4, COXFA4, DLC1, NACA, PHACTR1, THRAP3, TMEM120A, PTMA, LARP1B, ITM2B, PCOLCE2, ZEB2, FN1, PTPN13, CCSER2, ADCY5, ARHGAP21, ARHGAP17, IDO1, LONP2, AMY2B, F13A1, EFEMP1, PARD3, RPS27A, DOCK8, ANXA1, HSD17B10, NR4A1, SRSF6, CCL2, HINT1, TMA7, EIF1, LPIN1, PLA2G7, CCN1, DDIT4, TOB1, GTF2A1, RPL37A, CBL, COL6A1, ZDHHC13, RPS8, ATP5MC1, RPL13, SRSF2, SPON2, ASPN, ANGPTL4, COL27A1, ELL2, EMP3, PDIA3, ASRGL1, FABP5, ECHDC1, LHCGR, ITGB1, CYP2B6, KANSL1, SYTL2, PHIP, RPL12, RAD17, TMSB4X, PLIN1, ANO10, MRAS, XRCC3, TRIP10, SSR2, NAV2, NPC1, KIF21A, TPT1, RNF149, RPL36, TMBIM4, RAD54L2, TUBB4B, SCAP, PDIA6, RASEF, FOS, GATM, JAG1, ECHDC3, UQCRH, ECI2, ZFP36, RNASE4, ZNF576, MT-CO1, ATXN2L, ADAMTSL3, ACAA2, RPS20, RTRAF, COL15A1, CXCL12, SUGP2, KLHL31, RPL7A, MCAM, TDG, MYO19, RBP4, ADAMTSL5, SH3GLB2, FNBP1, SESTD1, A2M, PICALM, PPIB, PROS1, SYNRG, PLPP3, CEP170, SAMSN1, LAMC1, ACVR1C, CNST, SOD1, TMSB15A, C2CD2, GPD1, RACK1, LIPE, CD99, ACLY, MLLT10, CRYAB, CMKLR2, MNMIP1, PEX3, CD34, DEPP1, GNL3L, MYOC, SMOC1, CCN3, SCN9A, AEBP1, DENND2A, ALDOA, C1S, PFKP, MT-CO2, SNTB2, CTF1, EML4, CDC34, RPN2, QKI, RPSA, LEP, ADTRP, RPL27, ATF5, FER, DTWD1, ADIPOR2, RPL24, CAVIN2, LVRN, GFPT2, GADD45A, RNF14, PON2, DDX46, ENPP1, MYLK, QPRT, RPL17, REX1BD, HADH, RPS18, CD74, TGFBR3, SERF2, RPS21, LOXL1, GJC1, HDAC7, AQP7, RBM38, AK3, MGP, PTGR2, SCARA5, ARF1, NDUFS2, EFNA5, DAB1, OGN, SNRK, TXN, CRISPLD2, UQCR10, ARHGAP28, KLF6, POSTN, HTRA1, RPS6, MT-ND2, SSR4, BLTP3B, CIDEC, LPL, PNPLA2, ZBED5, OPLAH, AXL, ARAF, RPS14, FOXN2, HSPA5, FBLN1, WDR33, IL17RC, FMOD, ACADL, PRDX6, PRRX1, RPLP1, IGHMBP2, VCAM1, KLB, HERC5, AUTS2, ADGRD1, SMARCC1, PNP, APOE, DGAT1, SELENOP, CHMP2A, PLAC9, ATP13A3, RPL6, CANX, MAL2, MYADM, DDX5, PC, ANTKMT, THRSP, INPP5K, SLIT3, PPARG, PUS7L, FBXW5, MTARC2, DDOST, ZBTB1, PCK1, PPM1K, GLYAT, PEBP1, MMP2, GNAI1, ZNF8, CXCL3, PHLDB1, DDR1, DOCK9, RGS1, S100A13, RPL14, MARCKS, ANGPTL2, IGF2, N4BP2L1, MYL12A, ADIPOQ, UAP1, MGLL, HADHA, DBP, TRANK1, HADHB, IGFBP7, DUSP10, MLXIPL, RPS19, RPL15, SLC43A1, PTTG1IP, RPS10, AKAP12, ADAM33, ANXA5, ESYT1, GJA1, CALU, JUNB, STK38, PARP14, HERPUD2, PPFIBP1, HSP90B1, RPS16, NR3C1, CHCHD10, SMC5, PGRMC2, VCAN, TXNIP, MAPK8, TAX1BP1, USP47, NRBP2, PDGFRA, COX6B1, SEC61G, TRAK1, ATRX, ZMYND8, EBF1, VIM, PPP5C, CHD7, CLPX, CDK3, GSTA4, RPL34, NPTN, BCL2L2, CD63, BTF3, HMCN1, N4BP2L2, SPTBN1, FBLN2, MST1, PARK7, AKAP13, ATP5MJ, HSPA8, RPL30, RPL35, CREB5, ATF7IP, TINAGL1, CST3, PROCR, ANKRD11, FYB2, SESN1, WDR17, RPL8, ADIG, HIF3A, COL6A3, COL4A1, RPL21, CYC1, TMED2, SEM1, ALDH1A1, RCN1, RPL18A, SRSF5, FBXO9, SORBS1, UVRAG, LMO4, CILK1, TMSB10, EEF2, ARSK, ACOX3, LUM, RPS13, KIT, BMP1, SH3BGRL3, NDUFB8, CREBZF, ZNF106, ARHGAP20, NPAS2, NAPA, CRIP1, ACACA, GPX4, SNX29, SLC25A6, PPIP5K1, ATP5MG, MT-CYB, PLXDC2, RPS2, CRYBG3, SIK2, RPL10, TEAD1, PTCH2, MAP3K1, PODN, PRDX1, CIDEA, MPP1, MRFAP1L1, TBC1D4, CCNK, USP53, GRHL1, MBNL2, CPLANE1, ZSWIM8, CFD, COX8A, S100A10, RTN3, RB1, RPL32, PLEKHH3, NET1, HSPB1, C2, RPS24, EPB41, PER1, HOOK2, POMP, FGF1, ERH, F11R, SETBP1, CALR, MDH2, PCDH7, CHCHD2, MAP1A, RAF1, SLC4A4, FGF2, S100G, ID1, ACTB, ATP23, GHR, MXRA8, FNDC1, DDX24, NDUFS5

Column: Table2.xlsx-Supplementary_Table_7-Unnamed_1; Table2.xlsx-Supplementary_Table_7-Unnamed_7
Caption: Click here for additional data file
Genes (542): TXNIP, PRRC2C, RPLP2, AP2A2, FGFR1, RPS18, EIF4EBP2, RPS27, IGFBP5, HSPA1A, ADTRP, RBBP7, HNRNPA2B1, CSF1, RSRP1, CPLANE1, RPL3, IL17RC, RBM25, GPAT3, SSR3, CCN3, ECH1, EGR1, USP48, EIF5B, MYO5A, CYCS, KDM5C, SRPK2, MT-CO2, CD74, CDKN2C, RPL10, AHNAK2, PLCE1, NCOA2, RPL23A, PPIB, MT-ND3, PDIA3, CCN1, HEATR3, RPL28, RPL19, STK40, BRCA2, CHST1, ERH, RPS28, PNPLA2, COQ8A, MT-CYB, DACT2, KRT19, RPS29, SRSF6, PFKFB3, RABAC1, KLF4, NRIP1, MTUS2, SVIL, DIP2A, RPSA, RPL22, COL3A1, CYB5A, PROCR, LRRFIP1, PLIN2, RPL10A, SEC61G, TCF25, ICE2, MAT2A, SRRM1, SRSF11, KLB, SULT1A1, LONP2, SPATA7, TBC1D4, ABHD1, TTC3, RPS27A, SRGN, SERPINF1, ME2, RPL7A, THRSP, RIF1, RPL36AL, HOXA9, RPS3A, COL8A1, MACF1, CFAP298, FCGRT, CFI, ZFC3H1, FBLN2, CRIP1, METTL8, CALD1, KIAA0408, MT-ATP6, RPS25, C4A, DBI, MCCC1, NCOR1, DDX5, FAM241A, NUPR1, SFPQ, RPS21, ZNF326, MLLT10, RFC1, HMCN1, S100A10, ASRGL1, MEF2A, RPL35A, IFRD1, POLR3A, APOE, EFEMP1, PHLDB2, SLC43A1, FBLN1, AKAP9, ARSK, LIMCH1, UACA, DAD1, CLIP1, RPL13, KMT2A, ZNF106, RPS19, MAEA, NTRK2, PARD3, SH3GL1, GAS6, MPPE1, LPL, RPS23, RPL32, GPI, RNPC3, SRGAP2, CBLB, CD163, RPS16, CHD4, ABTB1, FGF2, SRSF7, C1R, C1S, HSP90B1, C1QC, CKB, RPL26, IGFBP3, BRD4, RPL38, BCLAF1, FASN, C1QA, ZMYND8, ELN, SSR1, JAG1, ANKRD11, MT-ND6, GPS2, TIMP2, ARID4B, UQCR10, PLD1, HIF3A, SORBS1, CDK5RAP2, THRAP3, DLG5, ATP5F1E, RTRAF, RPL18, PDGFRL, ADIRF, SETBP1, CSNK1G1, A2M, AKAP8L, NCOR2, FOSB, ATP13A3, PPFIBP1, GOLGB1, POSTN, RPS15, TRIP10, JADE2, RIMKLB, CXCL3, CPEB4, RNASE4, SERPING1, VNN1, ZNF638, USP24, PCNT, NDUFB3, EFNA5, SERF2, SGPL1, PPP1R15A, H3-3A, ATL2, GRIPAP1, TRANK1, FN1, ATP5IF1, EBF3, RPS10, PLEKHA5, FBXW5, TRAPPC10, CCDC186, LAMA2, NSD1, TLN2, RPS13, DAZAP1, CD248, RPS4X, XRCC3, SMARCC1, ITSN1, SEPTIN11, BTG1, DICER1, RREB1, RPL7, KDM2A, SPTAN1, STK38, PCF11, RALGPS2, RPL35, HNRNPH1, SMC1A, DDX55, AHNAK, LAPTM4A, TAOK3, MYO9A, ACSL3, RPL34, CCDC88A, LTBP4, TPT1, NSUN6, MT-CO1, UQCRB, RPL24, PNP, RPL12, DCLRE1A, MED13L, RPL21, MT-ND4L, DYNC1H1, RPS9, RERE, ACSS3, KDM4A, ZFYVE21, F11R, PPFIA1, VAV3, TRIM25, TNXB, NOP14, HNRNPDL, CD63, F13A1, APP, ANKRD12, B2M, RPL9, CEP162, KCTD3, PLEC, TMSB10, SCAF11, ATP2B1, IFI27, ACSL1, ANXA2, BANP, RPS24, SLC4A4, EML4, LUM, ADCY5, TMBIM6, MEIS1, ATP5MK, COX6A1, FRMD6, NRP1, JUND, NIBAN1, RPS3, DEPP1, PLAC9, CEBPD, NEK1, STAU1, MAP1A, CD81, TRIO, RPS5, MT-CO3, RPS11, PPP2R3A, ARGLU1, ATF4, RPL27, SREK1IP1, BPTF, ARHGEF10L, PRRX1, CRISPLD2, EXTL1, RPL6, EIF1, ARHGAP17, TBX3, ZFHX3, ECM2, MDFIC, AFF1, ROCK1, PRPF38B, RPS26, MAP2K7, RAD50, MT-ND4, PHLDB1, BOD1L1, MAMDC2, SGO2, FLNB, SKAP2, PFKP, BRK1, LRRN4CL, TFPI2, ADAM33, GADD45G, UBB, GOLGA4, RPLP0, SLC12A7, APC, RPL37, PTGIS, KDM3A, ELOVL6, LMO4, ABCA6, CROT, S100G, SLC1A5, ARAF, CTSS, TMBIM4, C3, EEF1G, RPS12, CCDC69, PALM, TRIP11, RGL1, RPL36, GLUL, RPL39, HEXIM1, RPL11, ZNF800, VPS13B, SPECC1L, RPL37A, CALR, CHD6, H2AC6, WDR81, MYH9, VPS13D, MYOF, SULF1, NRDC, ARHGAP6, ABL1, ZFHX4, EEF1B2, HERPUD2, CC2D2A, CAV1, OSBPL1A, ELOVL5, CDC42BPA, FILIP1L, SLC26A2, CLU, PUM3, CCNL2, ZCCHC7, RPL5, CCDC91, TTF1, HSPA8, RPL15, ACSM1, QPRT, RPS17, RPS2, NPAS2, S100A11, NUCLEOLIN, ZNHIT6, PTPN12, MFAP5, RPS6, FOS, DOCK9, MAP3K1, CTSB, HERC2, AKAP12, SETD3, PNN, NFX1, SLX4, NAA16, IRF3, UTRN, ADAMTSL3, FNBP4, RPL30, RSRC1, RPL29, MLXIP, PPM1B, UVRAG, CPXM1, OCIAD1, RPS8, SYNE2, STAB1, ANKRD26, NPC1, CRACD, MT-ND1, PPP5C, SMC5, PPP2R5C, TAGLN2, MGP, CAMK2G, NNAT, KCTD6, ASAP1, DOCK6, TRRAP, NCKAP1, COX7A2, CREBZF, RPS20, CRYBG3, KANSL1, IGFBP6, MT-ND5, MYCBP2, MAP1B, SNRNP48, UBA52, SCD, PRKG1, DDR1, BDP1, ATRX, PPARG, OGN, SPEN, BRD7, CWC22, HNRNPF, MT-ND2, GLCE, RPL18A, RPL8, TNS1, S100A13, SNX29, SEC61B, CHD1L, CFH, FNBP1, EEF1A1, RPS14, SETX, SSR4, BCLAF3, CST3, SPON2, IQSEC1, RPL23, JUN, ADD1, PHF8, RPL14, BAZ1B, RPS7, GALNT15, RACK1, RPLP1, PSMD1, RNF149, RPL27A, FTH1, COXFA4, PRG4, VCAM1, ATP5MF, FSTL1

Column: Table2.xlsx-Supplementary_Table_8-Supplementary_Table_8_Top_genes_expressed_in_different_subpopulations_of_mature_adipocytes_AD; Table2.xlsx-Supplementary_Table_8-Unnamed_7
Caption: Click here for additional data file
Genes (1003): NUFIP2, ATP5F1E, KDM3A, RPLP1, EEPD1, PDCD11, RPL37A, FABP5, CCL2, SUCLG1, POLR1F, DDT, ATP5F1A, MDH1, NDUFV2, HNRNPH1, SLC25A3, MDM4, HMGXB3, GOLGB1, EIF5A, COL15A1, CLOCK, RPL6, EPAS1, EIF5B, ABTB1, SMG1, USP48, PDGFRA, SIK2, ATP5ME, LPIN1, PARK7, ESYT1, RPL9, SERINC2, RPL14, NOP56, RPL36A, COMMD7, TKT, NSA2, GIGYF1, RPLP0, IGHMBP2, PATJ, ATP5IF1, ZAR1L, PER1, ACER3, CAD, BSG, SRSF7, SUPT6H, PIN1, VRK2, TTC3, MFGE8, YWHAB, VDAC2, SF1, NDUFB10, UBL5, G6PD, RPS5, NFIB, GSK3B, DBN1, ATP6V1F, FMNL2, MACF1, RPS15, THRSP, ADIPOR2, CALD1, EXTL1, CD63, VPS13B, RNF19A, SOD1, SMARCD1, RPL21, ASPSCR1, SIK3, ARPC1A, IGF2, HSP90AA1, BCCIP, CYLD, TMBIM6, MRPL27, COL27A1, CLDN5, LENG8, CCSER2, AVPI1, TNFRSF10D, DYNLRB1, AMT, RGCC, LARS1, BUD23, COL5A1, ATXN7L3B, DLG5, PHLDB2, TLN1, NCOR1, ARID1B, SLX4, SMC1A, ECHDC1, DCN, NDUFA2, LONRF3, MT-CYB, RPS13, CRYAB, COG2, MTERF2, SRSF11, GNL3L, SLTM, CANX, VAV3, GABARAPL1, ACSL3, TRA2A, TP53INP1, RPL7, COL4A2, MIF, STRIP1, GSN, PHF20L1, TACC1, NDUFA13, MRFAP1L1, ZFP36, MLH3, ATRN, SFXN1, CHD2, MBNL3, HMGXB4, HNRNPU, S100A16, RGS3, ZCWPW1, VIM, UQCC2, RTEL1, ISCU, TRIP11, SPEN, SAP30BP, PER2, GHITM, AKAP8, JAK1, WDR11, NT5C2, LDHB, S100A8, RPL27, UFC1, PRDX5, CWF19L2, PODN, KMT2D, BPTF, TPI1, RPS12, MED14, GPATCH1, NUMA1, SMARCA4, CCN1, PHF8, RPS27, MSRB1, BCLAF1, NEDD8, FER, SBDS, RACK1, GPX4, LAMTOR2, SRSF4, UQCRQ, LHCGR, RPL24, MRPS26, NDUFA8, PTGR2, CALM1, FAU, RIMKLB, PRG4, SPARC, RPS25, RPL13, MT-ATP8, LARP1, DMXL2, CKB, NSMF, SMOC1, RPS23, NME2, CREBBP, COL6A1, RPS4X, AFF1, SLC26A2, GNG11, OS9, DNAH12, YJEFN3, AMFR, UQCRB, PLPP1, ALDOA, CIRBP, RPL8, FOS, PSMB1, NDUFS7, GLCE, PFN1, RPL11, CAVIN3, COXFA4, MYH9, NUDT4, FKBP5, SLX9, UBE4B, LGALS1, CDK5RAP2, UQCRH, ATL2, MLXIPL, ALS2CL, LAMB2, RPL34, NDUFA6, RPS9, NSRP1, SAFB2, ITSN1, COX14, MCCC1, SELENOP, RPS8, GLG1, NOD2, HINT2, RPS14, ADAMTS5, SULT1A1, HINT1, MRPL11, UBR4, RPL10, TMEM147, NPAS2, DUSP10, BRWD1, EEF1A1, RPL18, SETD3, GPC1, RPL37, HOXA9, COX5A, TIMP4, EHD2, ERC1, PHPT1, RPL18A, LGALS3, SF3B1, SMARCC1, KIAA0586, MFAP5, CHTOP, FIS1, F11R, EIF4G2, IDH1, MYO6, ATP5MF, GLYAT, ME1, PRPF4, RSRC2, BOLA3, TOP2B, RTRAF, TTC17, C3, PPIA, PDS5A, ACTG1, FASTK, ANXA5, CTSB, TXNIP, S100A4, PCNT, CDKN1C, EEF2, NDUFB7, NR4A1, SNRNP48, LCAT, SERPINE1, ATRX, RAD17, APOE, H3-3A, PSMC2, EEF1G, DNTTIP2, ITM2B, TMEM258, ELN, GCSH, MGST1, DENND6A, NMT1, ACACA, MT-CO1, SCAPER, RPLP2, RCN1, CHRDL1, CYB5R3, TRMT13, RPS10, HOXB8, HOXA6, YBX3, PGK1, FUS, SCD, GAB1, THRAP3, MYO18A, NDUFV1, PM20D1, PRP4K, TNS2, SLIRP, EPS8L2, HSPE1, RPL5, EIF3A, CEP95, NDUFS2, BRIX1, ERH, SNX3, CLK4, SECISBP2L, PRRC2C, MT-CO3, RABEP1, RPS15A, H2BC4, LAMTOR4, MT-ND4, ENPP1, SMTN, TMSB15A, UVRAG, NOVA1, PUM2, MYL12A, NBR1, TRIOBP, JUN, TMEM63B, TBC1D4, NDUFB5, CLYBL, ATP5MJ, YWHAG, REXO2, TMEM14C, JAG1, MCM10, N4BP2L2, KLHL31, INSIG1, YBX1, NRIP1, NDUFB11, UBR5, BRD4, PTPRS, UQCRFS1, DAZAP1, SDHA, DTWD1, PLOD2, CHMP2A, ACSL4, DIDO1, EIF3H, CTCF, NDUFS5, SRRT, SSR2, G3BP1, JMJD1C, KMT2C, ANGPTL8, PSPC1, UQCRC1, SOS1, ARPC3, AMY2B, MIB2, UBB, CPEB4, PALMD, ATP5PF, DEPP1, ACSM1, CALM2, HMGCS1, PPP6R1, MT-ND4L, RPL17, NDUFC2, ATP5PB, RPS3A, RPL27A, PTGS2, MON2, APBB2, FASN, RBM33, ACSS2, DUSP1, ECHS1, COX8A, PRDX1, CSNK1G3, CSDE1, EGR1, A2M, FAT1, RPL15, B3GNT6, MYL6, UTP25, ARHGEF10L, ATP5PD, ATF7IP, FTH1, PDE4DIP, FGF2, CYP4V2, CTR9, VDAC1, TCOF1, PRUNE2, RPS20, PARD3B, UBC, ATP5F1D, RSRP1, ABCA1, DDX5, MT-ND5, RPS29, IWS1, SYTL2, PGAM1, RPS26, RHOA, BANF1, SCUBE2, OPA1, CCDC3, EEA1, MT-ND6, DDX27, PPIP5K2, CCL14, S100A11, SELENOF, CDK3, PPIB, FAH, NDUFB4, VNN1, RPS27A, PFDN5, PHTF2, AP2S1, RBM38, DBI, FUNDC2, CCNL1, TAGLN2, HNRNPDL, MT-ND1, ATXN7L3, RIDA, ERMARD, HERPUD2, POMP, MED13L, ANKRD11, COX7A2, MYL9, SCAF11, CFL1, CHCHD2, RTN4, ATOX1, VCL, CHKA, NID1, DDIT4, CDK12, USP53, RPL28, TMSB10, CCN2, TOMM5, RABAC1, ARPC2, ZBTB16, RBMX, CEBPD, EIF3E, ENO1, MTARC2, CCDC9B, RPL13A, CRYBG3, CLCN7, CAPNS1, UAP1, COX7A2L, FTL, HIF1A, GTF3C3, EIF1AX, SCP2, PEBP1, PTGER3, NUCLEOLIN, OAZ1, EIF3K, SNRNP25, MICOS13, ACVR1C, ATXN7, LARP4B, VSIG10L, DNAJC2, CXCL3, EIF4G1, GLUL, TAX1BP1, TCIM, SRSF6, APP, FCGR2A, NFKBIZ, CAMK2G, XDH, COL4A1, CBLB, KIF5B, DAB2, RARRES2, NOP14, TMEM120A, NDUFB1, AFDN, RBM47, SEC61G, ACLY, RPL19, CPNE3, RFC1, FNBP4, CHCHD10, ZC3H13, RPS19, ADAMTS1, SLC1A3, ADIG, NFU1, SMDT1, ZFAND5, RRP1B, CTSD, AKAP13, WHR1, SLC4A4, ZZEF1, CLU, ZC3H11A, TOMM6, RPS24, ZMYND8, VCP, FOSL2, ARID5B, ADPRM, MFNG, TMA7, SFSWAP, KIAA0408, SULF1, RPS17, GPX1, PSMB5, WDR33, FABP4, CST3, RNPC3, SORBS3, CHD7, ASL, NTAN1, U2SURP, ATP5MC1, ACIN1, RPS18, RPL3, UQCR11, SLC25A6, NKTR, TMEM160, S100G, PFKFB2, RPS2, NPC2, ACO2, ARHGAP21, PIK3R1, SYNRG, GPATCH8, GKAP1, PPA1, YLPM1, S100A10, CCNT1, RPL23A, UBA52, SDHC, PNP, TF, ABHD4, IMPDH2, CYCS, RAN, EIF2B5, PAXBP1, RNF20, CEACAM1, PKN2, TPT1, INTS6, GSTT2, PIM3, GALNT16, ARL2, LAMP1, IL6ST, CLPX, RPS11, RPL4, RPL22, NDUFAB1, COX7B, SMARCD3, SNRNP70, RPS16, ANXA2, P4HB, RPL7A, RPL23, AOX1, SF3B3, EIF1, BCL6, CSF1, MTOR, ARID4B, AGPAT2, CLEC3B, PALS1, RB1CC1, COL5A3, S100B, RPL29, SERF2, UROS, FOXO1, RPL35A, KDM5A, NDUFA1, GPAM, SAFB, MTMR12, HCRTR1, MYADM, DMRT2, LUC7L, ATOSA, SSR4, UQCR10, TGFBR3, SUPT5H, KMT5B, FOSB, TBC1D16, ATP5F1C, MDN1, DKC1, RPL35, SYTL4, SERPINH1, CALM3, CALR, CAVIN1, RPL32, TUBA1B, SMC5, HIP1, PRDX3, COL6A2, LMO4, VLDLR, PPP5C, TRMT44, HEATR1, NARS1, AHCYL1, CCDC69, SFPQ, KAT6B, PROSER2, TALDO1, DHX15, XRCC3, MAT2A, PPM1L, ELOVL6, BMS1, RBM5, TNIP1, RPL38, TUBGCP5, MAPK8, SGPL1, GRB10, GUF1, RPL10A, PSMB6, PTCH2, EPM2AIP1, PRDX6, COX4I1, ACTB, ZCCHC7, QPRT, MT-ND3, HEATR5B, NAA16, HSPD1, CPED1, NR3C1, EIF4EBP1, NDUFB8, PHLDA1, MNMIP1, LSG1, FAM193B, SERPING1, FYB2, PTMA, NOP10, MCAM, CHD8, HIF3A, HSP90AB1, RNASE4, NSFL1C, ODAD4, PFKFB3, SUMO2, BRF1, MT-ND2, AKAP8L, RBBP6, RBM25, COPS9, RPAP3, PWWP2A, PDGFRL, GDI2, PSAP, CIDEA, PRPF38B, BIRC2, FLNB, ANKRD17, JUNB, PSMB7, C8G, COL1A2, BCAP31, S100A9, TASOR2, TXN, COL18A1, FAM32A, ZRANB2, SHPRH, EEF1B2, POLR2L, ANXA1, RPL36, MGP, DDX3X, CLTA, EWSR1, FHL1, MT-CO2, HSPA9, COX17, NNAT, SORBS1, AUTS2, SREK1, MDH2, MAOB, ZNF106, PCK2, ATP5MG, UBAP2L, REV3L, PRODH, RERE, DMXL1, COX6B1, FAM13A, CYSTM1, TRPS1, RPL39, ALMS1, ASXL1, NDUFA3, DYNLL1, GIGYF2, NACA, PHACTR1, B4GALT5, ADIRF, POLR1A, EEF1D, PHIP, CACNA2D1, CD81, CHD6, TMSB4X, BTF3, GNG5, CD74, LUC7L3, FRMD6, ABL1, PPP1R10, CSNK2B, CDH13, NCBP3, FBN1, LIMA1, VAMP8, H2AC6, TRIP12, PRPF40B, SLC25A36, MFN1, COL1A1, SFRP5, SNX5, RPS7, DLC1, FKBP3, BDP1, FAM234A, PDK4, MGST3, RPS28, GAPDH, RPS6, TCERG1, MYBL2, PSMC5, IGBP1, RBP4, RNF144B, RPL12, MPC2, LGALS4, HDAC4, KIF1C, USP19, CUL4A, AKAP9, RPL30, CEP295, TMEM131, EDF1, PPFIBP2, ANTKMT, ATP5PO, ACOX3, KLF9, SLC25A4, DHX57, LAMA2, ELOB, ZNF503, FGFR1, COPB1, AMOTL2, MID1IP1, GSTM3, TSPYL2, COX5B, SCN9A, RTN4R, BTAF1, PPARGC1B, RPS21, ADAMTS16, PPP2R3A, NIPBL, RPL26, ADCY5, PRPF40A, B2M, ABHD11, SRRM1, CLTB, RAPGEF2, PDE3B, PIKFYVE, NDUFB9, SRRM2, POLR2F, ALDH1A1, OPTN, COL5A2, CRISPLD2, ATP5MK, FBXW5, HSPB1, ALDH2, POLR3A, PNN, RPS3, SEC61B, C1QA, CTDSP2, SLC7A8, ATP5MC3, CCAR1, SH3BGRL3, LPL, TRIP10, PSMA7, TRRAP, COX6A1, RBM10, RPSA, MT-ATP6, PCNX1, SARS1, CEP70, TRARG1, PDXK, KDM2A, ATP5F1B, HUWE1, CIDEC, PABPC4, ADTRP, TCF25

Column: Table2.xlsx-Supplementary_Table_9-Unnamed_1; Table2.xlsx-Supplementary_Table_9-Unnamed_7
Caption: Click here for additional data file
Genes (409): VNN1, ACSL1, TIA1, PIK3R1, FAM13A, UACA, RPS23, GLCE, RDH13, ALS2CL, LSS, LUC7L3, TSEN2, ADAMTS5, NAPA, AHCYL1, COL1A1, CCN1, NDUFS8, PRKAR2B, PACSIN2, RPS24, GPX4, TUBA1A, COX5B, H3-3B, PFKFB3, AACS, RPL26, MT-ATP6, CHD4, SRGAP1, CDKN2C, JAG2, PLA2R1, FOSB, DCUN1D2, AKAP12, ACAA2, KLF6, ADAMTS16, NUDT2, MLXIPL, HMGCS1, CREB3, GLYAT, H2BC4, BTG1, EIF4A2, HSP90AB1, CCL2, DAB1, CYP4V2, CCL14, C1QC, METTL8, PER1, SSR3, XPO1, NDUFV1, SLC4A4, ARID5B, SLC12A7, MAMDC2, CIDEA, MAP1B, CRYAB, MCCC1, COX4I1, ABCA1, IDI1, FRMD6, DENND6A, JUND, DAZAP1, MT-ND1, POLA2, RPL5, KAT6B, ANXA2, ADCY6, GKAP1, KIDINS220, PDGFA, EFEMP1, TBC1D1, RPS6, PLIN2, UQCRC1, TMSB15A, MAL2, ACSM1, INSIG1, SEMA3C, CTSD, RIOK3, CLPX, STK17A, TPM1, POLR3A, FOS, RPL37, MT-ND3, HNRNPDL, EIF1, PI15, RPL7, SESN1, CEACAM1, SHISA4, NPDC1, RGCC, CREBZF, PCSK5, MCRIP2, DCN, DTWD1, PRUNE2, CRIP1, DIP2A, HIF3A, LONP2, PKN2, REX1BD, GVQW3, GADD45G, EGR1, CXCL3, CASP8AP2, SRSF2, DPYD, DDAH1, AOC2, PLEKHH3, CHKA, JAG1, USP53, GNG2, GSN, DLC1, FUOM, LENG8, SRRM2, WDR11, TRA2A, WDR55, ZNF462, RPL9, EIF4EBP1, PPM1L, RPS13, ATF7IP, FOXO1, ATG13, DDX5, HSPB1, COL8A1, ANXA6, HOXD4, SMC1A, ANGPTL8, RBMS1, DDR1, CHCHD2, GABARAPL1, PUM3, RNF149, FGF2, PLPP3, MORC3, MAT2A, UBC, TENM1, ATP1A1, CLEC3B, ACLY, LDLR, CCDC80, TCF7L2, MICU3, H2AC6, SERPINH1, FASN, RPLP1, NDUFA10, HOXA9, TSPYL2, ZNF148, SESN3, TMSB10, DBI, PCYT2, BCL3, IRF2BP2, FHL1, EXTL1, JMJD1C, KLB, RTN4R, XDH, MFNG, COL5A3, AFDN, TUBA1B, PSMD1, MSLN, CFB, WHR1, MAEA, BRI3, RPL23A, MFGE8, RPS25, GPAT3, PEBP1, BAG3, SRGN, SLC1A5, MFN1, HNRNPH1, PLIN1, ATOSA, RPL39, HERPUD2, PKD2L1, OGT, ZBTB16, RPL10, A2M, IER2, CFH, PALMD, NCOR2, CRYBG1, IGBP1, ARHGAP20, GAB1, SRA1, PNPO, C3, BIRC2, SORBS3, SON, MPP1, RPL17, JUNB, EWSR1, RPS20, PPP5C, CLK4, PTCH2, ZNF704, SYT4, RHOBTB3, ZCCHC7, MT-CO1, MNMIP1, ACSS3, CLK1, HSPA8, CCND2, STAT5A, RSRP1, SLC7A8, PSMD14, MBNL3, PLPP1, SRSF7, FCGR2A, SUPT20H, RBMX, CCAR1, TRIOBP, UQCRFS1, HSPD1, HSD17B12, RPL23, CALD1, SBDS, ACTB, TXNIP, FGFR1, HSPH1, COL14A1, SKAP2, CBR4, PUS7L, IGFBP3, LPIN1, CXCL12, C1QA, CRISPLD2, IGF2, PER2, PIEZO1, RPS27, ZNF106, ATP2B1, TTF1, COL4A2, CPED1, PPARG, RBM23, TP53INP1, HUWE1, CIRBP, RPL10A, ATL2, MTERF2, SSBP4, RPS11, SF3B1, DYNC1H1, SLC25A4, RPL27A, FABP5, SFRP5, RPS29, CACYBP, TP53I13, GUK1, FKBP5, EPM2AIP1, TMEM120A, TBC1D4, DEPP1, CLDN5, ENO1, DDIT4, C8G, CDON, SERPING1, NID1, GPCPD1, SCD, LUC7L, PPP6R2, PRG4, QPRT, SRSF6, TKT, NUPR1, DECR2, DHX57, RPAP3, RSRC1, DNAJA1, SLC25A13, PLEKHA5, NNAT, HSP90AA1, ACSS2, ACSL3, GSK3B, PAXBP1, CCDC69, RIMKLB, AQP7, HOXC6, MDH2, SGPL1, C1QB, KLF9, RETSAT, CAV1, FAM241A, F11R, SCN9A, ABHD1, N4BP2L2, GNAI3, IL17RC, FKBP4, RPS8, ZFHX4, CLDN15, TPT1, P4HA2, TPI1, S100A10, FUS, LIPE, SLC26A2, TSC22D3, EPAS1, ADTRP, EID1, IQSEC1, GADD45A, FRK, ADIRF, PGP, CDKN1C, RGS3, CCN2, HSPB8, RPS3A, SQSTM1, MAP1A, PEDS1, NDUFAF4, ITM2B, PNPLA2, MEIS1, PDE3B, COL3A1, MON2, ELN, ZBTB6
